Paper: PMC4291685
Gene lists read by software from the paper's tables and supplementary files (Rummagene). Names were converted to human gene symbols, whatever the organism studied; row order is not kept.

Column: jid2014396a.nxml--Unnamed_1
Caption: The protein spots were labeled numerically and corresponded to the protein identifications listed in **Table 1**  Proteins differently expressed between lesions from CL patients and normal skinGene OntologyTTC37FBF1CDK11AAIDAFAM13CCASP9RABL2ATMEM40GAPVD1IGBP1MIF4GDBBOX1AKIR1N1CHKAMETTL10TRBHAGHIL12RB1SNRNP48BRF1HAUS5KIR2DL4FKBP4ATL1BCAMUBR1KPNA1DARScTAGE4TBC1D9BATP1A2RHPN2SKILRNF40ANKLE2MYPBC1PDE4DIPSLC8A1SART1PTPN5NEK11ZBTB10SNX25SPECC1CENPEUBOX5GNL1VPS51ALDH2SYNE1DCHS2PALD1HNRNPUL2ARHGEF7CCDC114IPO7STK31TNS3ATP2B2
Genes (56): AIDA, ALDH2, ANKLE2, ARHGEF7, ATL1, ATP1A2, ATP2B2, BBOX1, BCAM, BRF1, CASP9, CDK11A, CENPE, CHKA, DARS1, DCHS2, EEF1AKMT2, FAM13C, FBF1, FKBP4, GAPVD1, GNL1, HAGH, HAUS5, HNRNPUL2, IGBP1, IL12RB1, IPO7, KIR2DL4, KPNA1, MIF4GD, NEK11, ODAD1, PALD1, PDE4DIP, PTPN5, RABL2A, RHPN2, RNF40, SART1, SKIC3, SKIL, SLC8A1, SNRNP48, SNX25, SPECC1, STK31, SYNE1, TBC1D9B, TMEM40, TNS3, TRB, UBOX5, UBR1, VPS51, ZBTB10
